Paper: PMC7804955
Source: Rummagene, which extracts columns of genes from supplementary tables. Genes are given as human symbols even where the study used another organism, and not in the table's order.

Column: 41467_2020_20527_MOESM9_ESM.xlsx-Supplementary_Fig_8-Supplemenatry_Fig_8a
Genes (14): IFIT3, IFIT2, OASL, CXCL11, PMAIP1, IFNB1, IFI16, TNF, IFI27, IRF7, IFI44, IFITM3, IFITM1, CCL5

Column: 41467_2020_20527_MOESM6_ESM.xlsx-Sheet1-Supplementary_Data_2_Mass_spectrometry_identification_of_proteins_pulled_down_by_circNDUFB2_sense_probe
Caption: To further identify the E3 ligase for IGF**2**  Supplementary Data 2
Genes (152): POLR1E, PHB2, XRN2, GLUL, CPSF3, MATR3, POLR2B, NGDN, CA3, CHRAC1, AURKB, ATP5PB, IDH1, H2AZ1, PDF, PARN, PPP1CC, APRT, DIMT1, GSTM3, DDX56, MACROH2A2, NOL9, MYO1B, METAP1, RAP1B, ATP1A3, RANGAP1, SKIC3, SKIC2, HECTD3, ARPC2, B4GALT1, PHGDH, SRSF8, MDH2, CORO1B, LSM4, CCT7, BLVRB, LCA5L, AK1, CFL1, PARP2, GNB1, CD44, YWHAE, ACO2, NOP56, PAK1IP1, TUBA4A, ENO2, CLIC1, TBCB, EXOSC8, RAB3C, CBX3, LAP3, RPL9, NFIA, TBP, NOP14, DDX10, EIF3E, C20orf202, RPL6, THOC6, CKM, QPCTL, IGF2BP2, RIF1, ALDOC, PGK1, MPHOSPH6, TRIM25, CERS5, SLC25A12, H1-0, PRPF31, ABCG2, ACTR3, MAGEA4, WDR74, FLOT2, C1orf167, PNKP, PSMD2, UTP25, RBM45, KIF2C, SMC3, DNA2, NCAM1, TIA1, SUPT6H, FCF1, MPRIP, IGF2BP3, SFN, RAVER1, EXOSC1, SEC13, DPYSL2, FBXO11, EXOSC7, PPP3CB, EXOSC9, SSB, PFKP, VRK1, PKP1, SSR4, DES, MEIOB, PITRM1, POLR2E, POLR2C, ABT1, ACTN1, HMGB1, MYL1, MTA1, TPM4, REXO4, FKBP1A, ARGLU1, NLE1, SKIC8, CCDC124, WRN, PCBP3, MYL6, CKB, UTP3, FLOT1, RPL23A, CTDSPL2, CACNB4, NHP2, HMGB3, AATF, LYAR, MAGT1, CRNKL1, HMG20A, NOC2L, NSF, STXBP1, PEBP1, YES1, IGF2BP1, ACTL6A

Column: 41467_2020_20527_MOESM5_ESM.xls-Sheet1-Unnamed_13
Caption: which contains 5396 probes specific for human circRNAs backsplice junction region. A total of **1**  Supplementary Data 1
Genes (90): SKI, ACACA, TXN2, GCLC, AFF2, ZDHHC4, CARM1, ZMYM4, LSM14A, AHI1, POMZP3, DNAI4, NDUFB2, HSDL2, SCN8A, CAPG, HEATR5A, FARP2, UBE2G1, PTPA, C2CD2, SMURF2, WTIP, ERGIC1, FLI1, EIF2B3, WDPCP, EZH1, SCUBE3, FLNA, FANCA, OSBPL5, ZNF74, AFTPH, BCAT1, MAPKBP1, CNPY3, IFNGR2, TRIM35, GPHN, NPLOC4, GUCY1A2, PEDS1-UBE2V1, STIM1, EDC3, ABCC1, ALDH7A1, INTS4, USP10, FOXP1, ST6GALNAC3, ACVR2A, ZBTB8A, SMARCC1, PPP6R3, FADS1, FAM53B, CS, PAK1, CD44, BLNK, GSK3B, USP25, RHBDD1, UBQLN1, SPARC, RANGAP1, HACE1, GTF2I, EHD1, TMEM245, MSI2, NEURL4, RAN, MYO1C, KIF1B, KEAP1, MRPS35, UGP2, RERE, MCUB, RPTOR, KLHL20, FOXK2, SLC30A7, ABCC4, SPAG5, ALDH1L1, UBR5, ETFA

Column: 41467_2020_20527_MOESM7_ESM.xlsx-Sheet1-Supplementary_Data_3_RNA-seq_analysis_of_the_gene_expression_profile_affected_by_circNDUFB2_overexpression
Caption: was performed using RNA-sequencing (RNA-seq). Results showed that circNDUFB2 overexpression affected expression levels of 9**3**  Supplementary Data 3
Genes (764): IFNL1, APOBEC3B, CREB5, TUBB2B, EPPK1, RIGI, SLC15A3, UBE2L6, ATG16L2, BST2, RSAD2, EBI3, XAF1, BTC, GADD45A, KRT34, CCL2, ATP4A, CCL5, VDR, CCL28, PDE1A, KCNJ6, TENT5B, EFNB2, SAA2, H4C14, MMP13, TCHH, EFNB1, TRIM5, NUPR1, CH25H, MMP19, BCL2L14, BLZF1, CTSS, CLDN23, BTN2A1, KLK10, CYP1A1, ZNF329, TMEM225B, HK2, PMAIP1, TUFT1, NUAK2, CIMAP1B, CMYA5, PSMB8, PLEKHO1, ACVRL1, S100A14, PLSCR1, IFNB1, JCHAIN, CDK18, RUFY4, TGM2, TIPARP, LDHD, LRRC38, DEPTOR, IFNL4, HLA-B, SCN3A, RAB26, CLCF1, ZNF574, TCN2, TNFRSF14, FLT3LG, SNAPC1, ETS1, TAPBP, TSPAN8, OAS1, RAET1L, PRR15L, TAF11L11, TNIP1, C11orf96, EGR4, CXCL1, IL23A, ARB2A, SOCS1, LBP, KRT6A, C1R, SAMD4A, NDUFB2, PACSIN1, HELZ2, PDGFD, PARP9, TNFRSF9, HERC5, BCO1, DTX3L, ZNF773, HAPLN3, NR1D1, SAMD9, IFI44, CALHM5, SEMA7A, CITED4, MROH2A, PHF11, CCL4L2, ISG15, DDO, CYP2J2, TMEM171, H2BC21, GPR37L1, ZBTB32, IL1A, PLA1A, HMX3, SPTBN5, PSME1, ATF3, CHI3L2, IL7, NAALADL2, PTHLH, BTG2, CYP4F12, PARP3, MCAM, CDC42EP2, RNF213, FAM53C, NRIP2, SMAD9, B2M, MX2, OTOF, TMPRSS4, SERPINE1, CRYM, KCNQ3, EXT1, MAFF, TRIM31, SNORC, ZNFX1, TRIM21, ATP10D, EGR1, SCO2, KCTD11, ZEB2, GAD1, CCN2, TFF1, MCF2L, RIPOR2, CALB2, OPTN, MAP3K14, RGMA, HRK, PLAAT4, GMPR, UBA7, IFITM1, ADORA2A, CIART, TM4SF20, NXPH3, ACHE, SERTAD1, RELB, NT5DC2, GJB3, TMEM132A, PRDM1, IGF2, SPTLC3, PTX3, PALM2AKAP2, TMEM198, EREG, MEFV, UBD, PLEKHA4, PDGFRL, IGFBP1, SMTNL1, LAPTM5, MDK, GIP, SLITRK6, OASL, GPLD1, NGFR, ZC3HAV1, SLC9A2, FGFR3, PEA15, MUC2, JCAD, EHD1, NLRC5, PIK3AP1, CDH17, ZFP36L1, MYD88, KRT4, ST6GALNAC2, CCN1, IRF1, CD274, ZNF697, IFI16, CD68, ARL14, MICB, REPS2, KIF12, NOD2, CASP7, AEN, THEMIS2, CX3CL1, TRIM2, ATPSCKMT, HMCN1, SPANXB1, PIGR, KRT20, SPATS2L, NEURL3, ADGRE1, NDST4, TNFRSF12A, GADD45B, ZC3H12A, ANKRD1, SLAMF7, RNF144B, PFKFB4, MT2A, ICAM1, C4A, SPTB, IL6, CCK, IFNL3, DAPP1, ADRB2, OTUD1, LIFR, CSF1, IFI6, NMI, DLL4, CXCL11, JUNB, STING1, COXFA4L3, IFIT1B, EFNA1, RRAD, N4BP3, GOLGA7B, TMEM265, LTB, ST6GAL2, GFPT2, HSPB8, APOL1, APOBEC3F, ADM, CDCP1, CCNL1, GOLGA8O, CLEC2B, NCCRP1, ARRDC4, IFIT1, TLR3, FZD4, MPP7, GIMAP2, GBP4, RFPL4A, DDX60L, TXNIP, IFNL2, SIDT1, PSME2, RND3, XDH, MDFI, GFRA1, SAMD9L, CSF2, H2BC18, ZNF462, TMEM158, PATL2, OLFML2A, LMO2, RGS22, STX11, APOL2, TRIM38, PTGS2, KCNE3, CD38, TYMP, HLA-C, KRT16, LRRC34, ZNF77, PDF, SHFL, IFIH1, THBD, DUSP5, CXCR4, ITIH6, PLAAT2, MAPK8IP2, ZBTB21, PLK2, TDRD7, SPHK1, HBEGF, PDLIM7, CYP21A2, AQP9, TRIM25, MUC17, OGFR, ADH1C, RTP4, IFI27, HEG1, WARS1, NEB, LAP3, H2AC25, KLF6, SEPTIN1, TAP2, CHRDL1, STYK1, ACE2, SLC16A7, MYO1A, PLPP3, TNFSF13B, DDIT3, CSAG3, PLEKHG6, NCF2, EPSTI1, ADH4, OR2I1, LHFPL6, SAA2-SAA4, FAM43A, TNFSF14, IL32, IL4I1, DUSP8, TRAPPC2B, TBC1D10C, TICAM1, MRAP2, YBX2, SLC6A14, DDX60, HLA-A, PML, NOS2, EDN2, SEMA3D, ZBP1, PRSS35, PLAT, H2BC4, DAPK3, CXCL8, PHLDA2, EXOC3L1, IL18BP, TLE4, GTPBP1, SH2D1B, LIPG, TMPRSS3, SP140L, HMGCLL1, CASP1, LRRC31, LAMP3, GBP3, TLR2, ZBTB2, NECAB2, CXCL3, RHCG, PEAR1, PLXNA4, TAPBPL, PROS1, C3, CCL3L3, MX1, STAT2, GLIPR1, ACSM3, TNFAIP3, PDZK1IP1, GUCY1A2, B3GNT7, ACKR3, IFI30, COLEC12, ITM2A, ISM1, ITGA2, PSMB10, LY6E, SLC8A2, FRY, USP18, ARC, TRAF1, SLC2A6, GCNT4, CD40, LAMC2, CXCL5, PPM1K, NAV3, ITGA5, IRF7, CMPK2, VSNL1, TNFAIP2, IGSF10, GBP1, PARP12, PLCXD3, CADM2, HSH2D, PRDM16, CNTNAP2, SDC4, NOCT, FST, KLF4, MAP3K8, HGF, IRAK2, RAP1GAP, TRIM22, ANKRD33B, CRISPLD2, BMAL2, NAPA, KRT83, SPRY2, HCAR3, CARF, HLA-DOB, SLC1A3, PCDH1, GPR84, SCTR, ERBB4, AJUBA, FILIP1L, DLL1, MXD1, MOV10, CCL3, CACNA1B, BBC3, IL7R, CD300LB, NFE2L3, RPL3L, GPR132, SIX1, ZNF548, IDO1, HS3ST4, EHD4, ERAP1, PNPT1, ANXA9, ZNF296, NFKB2, LGALS9, H3C15, APOL3, GREM1, CR1L, PARP14, C2, RNF19B, CNP, ABTB2, RND1, UPP1, CSF3, SP140, NKX3-1, ERAP2, TFEC, H1-2, TRIML2, GPRC5B, BCL2A1, H1-4, APOBEC3G, TNFRSF8, IFIT5, CENPE, HOGA1, CFB, OAS2, IFI35, SH2D5, CASP4, SLC25A35, HLA-DMB, IFITM2, LGALS3BP, SP110, PTGER4, CMKLR2, VAMP1, ANK3, HDX, THSD7A, SLC5A9, GEM, CEACAM1, IGFBP6, OLR1, BCAS1, JUN, ADH6, PLA2G4E, CHST2, BIK, CARD16, CSRNP1, H2BC26, AREG, CCL17, WTAP, MSX1, KLRC2, TSC22D2, GBP5, IL11, IL1B, GBP2, TMEM62, AXL, RAB40B, TRANK1, PDZD2, TMEM253, CXCL10, RET, ADGRL3, SERPINB9, SLC6A12, STAG3, SELENOP, MRGPRX3, PRKD2, NEXN, STC2, PARP8, CMTM4, IL2RG, GALNTL6, TFPI2, IL12A, BTN3A3, CCDC74B, NAV2, STAT5A, TGM3, LRRN3, IFIT3, ANXA13, GORAB, PLAUR, ITGA10, IFITM3, TNFRSF1B, GSTA2, H3C14, NFKBIA, DUOX2, TNFSF10, CD83, ENKUR, H1-0, PDZK1, TMEM229B, SECTM1, KRT14, DNAJB5, RYR2, VGF, MAK, MGAM, DNAH17, ARHGAP4, BATF2, RCAN1, FRMD6, APOL6, C1S, PDCD1LG2, HCAR2, SYTL1, DHRS2, FGB, VMAC, KCNQ4, CDKN2AIP, LOC124903372, RASGRP3, SP100, PRTN3, COL21A1, PLA2G4C, TMEM106A, AQP11, KNG1, IFI44L, ACTN2, ZFP36, ACAN, NFKBIE, CHGA, HES4, ETV7, KRT6B, SPDEF, TRIM26, CRISP3, APOBEC3A, H2AC6, SAMHD1, TAP1, NFKBIZ, QPRT, SBSN, BHLHE41, CAPS, PSMB9, CYLD, H4C5, SORL1, FOSL1, INSM2, NT5C3A, TREX1, ISG20, FCGBP, CNTN1, SERPING1, BCO2, ANGPTL4, F3, DUSP10, ELOVL3, OCA2, CCBE1, IER2, SOCS3, SLC28A2, PARP10, H2BC6, IL15RA, C1QTNF1, MB21D2, SELL, CD302, MSANTD7, RBM11, SAA1, HLA-E, ALOXE3, VANGL2, CD74, KLHDC7B, INHBA, TAC3, EBF2, HAS3, CPA4, HLA-F, ACKR4, RASD1, CCL22, FAM222A, OAS3, SP8, TIMM23B, IFIT2, RAB43, PODXL, IKBKE, TINAGL1, FOSB, EIF4B, TNF, ACY3, EPHA2, RGS2, BIRC3, RTL9, LANCL1, ZNF134, PPP1R15A, GATA3, CCL20, C4B, STAT1, GPR3, DYNLT2, IGFL1, DHX58, KLF10, TMEM117, EGR2, CACNA1I, TNN, CCL4, CTSO, KRT17, CXCL2, RUNX2, ANGPTL1, LOC124904411, PCDH9, RFLNB, DLX2, MDGA1, MASTL, IL1RN, C3AR1, CMTR1, ZNF669, ABI3BP, TNFAIP6, ZNF304

Column: 41467_2020_20527_MOESM7_ESM.xlsx-Sheet1-Unnamed_1
Caption: was performed using RNA-sequencing (RNA-seq). Results showed that circNDUFB2 overexpression affected expression levels of 9**3**  Supplementary Data 3
Genes (766): MASTL, ISM1, ITGA5, GTPBP1, RSAD2, LRRN3, HLA-A, IFIH1, CD274, CX3CL1, EIF4B, BTG2, ICAM1, EXT1, TUFT1, SLC9A2, STING1, KLK10, CSRNP1, TRIM2, KNG1, HFE, ITM2A, THSD7A, IL1RN, LRRC34, PRTN3, PROS1, SERPINB9, CNTN1, HMX3, C4A, IFITM1, RNF144B, XAF1, SDC4, ISG20, BST2, PACSIN1, UBE2L6, SLC6A12, FLT3LG, PATL2, SCN3A, FAM222A, CHRDL1, APOL2, TMEM132A, TRIM31, NT5DC2, NAALADL2, H3C15, TDRD7, BCAS1, CXCL5, PEAR1, LAMP3, RBM11, C1R, OR2I1, IL11, RFLNB, HLA-E, MT-CO3, SELL, NAV2, HLA-C, CMKLR2, PSME1, C11orf96, IL7R, DLX2, KRT16, IL4I1, MSX1, SLC15A3, STAG3, PLEKHG6, KLF6, TNFRSF9, TMEM106A, XDH, RIGI, GCNT4, NAPA, ENKUR, RTL9, CSF1, QPRT, ZFP36, PLK2, CH25H, SH2D1B, SAMD4A, LBP, SPTBN5, TRIM38, CD38, KLF10, TYMP, TCHH, STAT2, CDK18, LRRC31, SMTNL1, STAT1, KRT17, NUPR1, LGALS9, CFB, TNFAIP3, BCL2A1, IFIT2, TRIM26, ABTB2, PLCXD3, TICAM1, ANXA13, RAB40B, BCL2L14, CEACAM1, GUCY1A2, NECAB2, RND1, SP8, SAMHD1, IFI6, NFE2L3, SBSN, IFITM3, TIPARP, MDFI, RRAD, HERC5, MYD88, DAPP1, PDZK1, GORAB, CXCL8, HAPLN3, SOCS1, LAPTM5, SCTR, MMP19, KRT6B, IFI27, MIA2, CCDC74B, IL2RG, SAA2-SAA4, ANGPTL1, IFI44L, MX1, GFRA1, SELENOP, CCL2, GPLD1, EDN2, DDO, PIGR, PRKD2, TMEM265, REPS2, PDF, SPHK1, CD302, SORL1, SLC6A14, CLCF1, ITGA2, DUSP8, ZC3HAV1, C4B, CXCL1, C1QTNF1, SEMA7A, BBC3, ZNF462, CMYA5, KRT6A, ARC, LIPG, ATPSCKMT, EBF2, BHLHE41, ATF3, PLAAT2, BMAL2, PALM2AKAP2, PLA2G4E, SECTM1, CREB5, APOBEC3G, B2M, SNAPC1, APOBEC3A, MXD1, SPANXB1, HLA-DOB, STX11, SLC8A2, CCN2, CACNA1I, INHBA, CAPS, SERPINE1, GAD1, KLHDC7B, TXNRD3, SHFL, PEA15, MX2, BIRC3, H2AC25, ANKRD1, DDIT3, ATP4A, SLITRK6, LIFR, SH2D5, ABI3BP, PLEKHO1, CCL20, ERBB4, HCAR3, TNIP1, NDUFB2, SYTL1, FRMD6, OLR1, FST, ANK3, HK2, SLC28A2, CNTNAP2, PCDH1, HS3ST4, IER2, ADGRL3, APOL6, DUSP5, TRIM22, PDZD2, KRT4, STC2, ARRDC4, ALOXE3, MDGA1, C1S, AJUBA, AQP11, C2, PLAT, SOCS3, DEPTOR, NEURL3, MGAM, IFNL4, SOD2, AQP9, CCL3, NOD2, VAMP1, VANGL2, DNAH17, ADGRE1, GPR84, ACSM3, FGFR3, LANCL1, ZNF296, EGR2, CLDN23, ISG15, GPR37L1, KIF12, ERAP2, PLPP3, PLAUR, EFNB2, ELOVL3, CPA4, CTSS, SPTB, PTX3, MB21D2, RET, NFKB2, NFKBIA, ACE2, CYP2J2, SPDEF, ANXA9, HLA-F, RUFY4, TLR3, MAP3K8, OTOF, OAS3, GFPT2, CHST2, PTGS2, NXPH3, SMAD9, TMPRSS4, TAC3, SAA2, JUNB, NCF2, IL1B, C3AR1, KRT20, RNF213, GPR132, LRRC38, TAP2, NEB, GIP, ACTN2, IFIT3, IL7, BCO1, MAP3K14, IL6, THEMIS2, TNFSF13B, DUOX2, ACY3, ZBTB21, GBP3, THBD, MRGPRX3, SP140L, SPTLC3, PPM1K, ACKR3, NDST4, CXCL10, H2BC21, ZC3H12A, IGF2, CCNL1, CIMAP1B, TMEM171, STAT5A, TGM2, WTAP, DHRS2, CCL3L1, ZEB2, TNFAIP2, NUAK2, PSME2, ZNFX1, LY6E, SLC1A3, CYLD, TCN2, GALNTL6, TNFSF10, IRF7, VMAC, PHF11, MT-ATP6, GJB3, PSMB9, MEFV, COL21A1, CRISPLD2, MROH2A, PTGER4, ZNF304, CSAG3, CASP7, FOSL1, DLL1, HDX, TMEM229B, RIPOR2, VDR, PSMB10, CD40, TMEM62, NAV3, CALHM5, TMEM117, RTP4, EHD1, MAK, CHI3L2, ETS1, CCL5, PIK3AP1, CASP4, CXCL2, PDGFD, CASP1, ADM, F3, AXL, APOBEC3B, LMO2, CARD16, CNP, LAMC2, CADM2, ACHE, TFPI2, CHGA, TXNIP, PLA2G4C, CCN1, KLF4, TMEM158, DLL4, GIMAP2, IFNB1, ZNF134, TMEM253, EXOC3L1, NFKBIZ, ARHGAP4, MMP13, SLC5A9, DYNLT2, CENPE, FOSB, APOL1, OPTN, H1-4, SEPTIN1, GBP1, EFNA1, CDC42EP2, SP100, BTN3A3, CMTM4, PLAAT4, RYR2, CD68, OASL, TRIM5, H1-0, CCBE1, CCL28, JUN, B3GNT7, RAB43, CRISP3, PDE1A, PARP9, CIART, DTX3L, PNPT1, DNAJB5, H4C5, RCAN1, FAM53C, ZNF773, CDCP1, PLXNA4, CLEC2B, TRIM25, HLA-B, PARP12, IGFBP1, MRAP2, H2BC18, MPP7, HSH2D, TNFRSF8, EREG, APOBEC3F, OAS1, HBEGF, DDX60, ADH6, IL15RA, SPATS2L, AEN, LDHD, SEMA3D, MOV10, H3C14, TNN, HRK, PRDM16, TAP1, KRT34, YBX2, ZFP36L1, ACVRL1, INSM2, HSPB8, EPSTI1, TFEC, MUC17, NR1D1, RAP1GAP, IL12A, OTUD1, ZNF329, COXFA4L3, ADRB2, KCNQ3, MAFF, GBP4, TSPAN8, CMTR1, NFKBIE, CCL4L2, HAS3, GADD45A, BIK, TMPRSS3, EGR4, KRT14, CCL17, CXCR4, H2AC6, UBA7, NLRC5, ZNF77, PCDH9, SAA1, RELB, TAPBP, H2AC19, TMEM225B, KCNJ6, IDO1, IFNL3, EHD4, IKBKE, GBP5, ZNF574, IFITM2, VGF, SNORC, SLC25A35, MUC2, SAMD9L, ARB2A, IFI30, CITED4, JCAD, ZBTB32, BCO2, GOLGA7B, H4C14, DAPK3, MYO1A, GPRC5B, ARL14, IGSF10, SLC2A6, PLA1A, TNFAIP6, CCL22, ZBP1, IFIT1B, C3, LGALS3BP, CCK, TBC1D10C, PARP10, WARS1, ZNF548, BATF2, PTHLH, RAET1L, CCL4, CACNA1B, IL23A, PDZK1IP1, FCGBP, GSTA2, GPR3, MCAM, TNF, TRAF1, RPL3L, CSF3, IFI16, RFPL4A, RGMA, CD74, GOLGA8O, APOL3, ADH1C, MAPK8IP2, IGFL1, CDKN2AIP, IFNL1, CD300LB, EBI3, TRIML2, GADD45B, PMAIP1, SIDT1, OGFR, TM4SF20, PDCD1LG2, STYK1, NEXN, N4BP3, UBD, SAMD9, ST6GAL2, BLZF1, SDHD, IL32, IRF1, GATA3, JCHAIN, LHFPL6, PDGFRL, S100A14, PHLDA2, HES4, PFKFB4, KCNQ4, EFNB1, OLFML2A, CRYM, PPP1R15A, TRIM21, RND3, FGB, FAM43A, PRDM1, SPRY2, ATP10D, SERPING1, HELZ2, CARF, LAP3, HOGA1, HCAR2, SLAMF7, FZD4, MT2A, HMGCLL1, GREM1, GBP2, HEG1, KCNE3, H2BC26, TNFRSF12A, NGFR, H1-2, OCA2, ITIH6, TSC22D2, FRY, SP110, PLEKHA4, FILIP1L, NCCRP1, RHCG, TMEM198, ZBTB2, RASD1, IFI35, LTB, IFNL2, CXCL3, RGS22, CD83, TNFRSF14, IL1A, NT5C3A, ZNF697, IFIT5, PRSS35, IFI44, GMPR, HGF, USP18, ANKRD33B, GEM, ADORA2A, CMPK2, EPPK1, MT-ATP8, SCO2, RUNX2, PARP14, TENT5B, NOS2, NOCT, BTN2A1, UPP1, TFF1, TRANK1, ANGPTL4, TINAGL1, CXCL11, EGR1, RGS2, PSMB8, TIMM23B, DUSP10, CYP4F12, PRR15L, RNF19B, TLR2, DDX60L, KLRC2, PARP8, VSNL1, ZNF669, TAPBPL, CALB2, ST6GALNAC2, SP140, CYP21A2, BTC, IL18BP, ACAN, PLSCR1, ACKR4, IRAK2, ATG16L2, MICB, ITGA10, ERAP1, PARP3, TNFSF14, MCF2L, RASGRP3, IFIT1, CTSO, CYP1A1, TREX1, PML, KCTD11, HMCN1, GLIPR1, TUBB2B, CDH17, CSF2, AREG, SERTAD1, TLE4, KRT83, TGM3, NMI, SLC16A7, HLA-DMB, PODXL, RAB26, NKX3-1, SIX1, MDK, OAS2, CR1L, EPHA2, DHX58, ADH4, COLEC12, IGFBP6, ETV7, PDLIM7, TNFRSF1B, NRIP2
